Paper: PMC3840702 (part 5 of 6)
Source: Rummagene, which extracts columns of genes from supplementary tables. Genes are given as human symbols even where the study used another organism, and not in the table's order.

Column: path0231-0063-sd14.xls-C_D-Unnamed_1
Caption: Detailed results of pairwise comparisons of differentially expressed gene between subtypes
Genes (2230): A1CF, A2M, AADAT, AASDH, ABAT, ABCA1, ABCB10, ABCC3, ABCD3, ABCE1, ABHD10, ABHD3, ABI3BP, ABLIM1, ABLIM2, ACACB, ACAD8, ACAT1, ACBD3, ACE2, ACER3, ACKR1, ACKR3, ACOX1, ACP1, ACSF2, ACSL3, ACSM3, ACSS2, ACTA2, ACTG2, ACTR2, ACTR6, ACVR2A, ACVRL1, ADA2, ADAM10, ADAM12, ADAM19, ADAM9, ADAMTS1, ADAMTS12, ADAMTS9, ADARB1, ADGRA3, ADGRF5, ADGRL4, ADH6, ADK, ADM, ADORA2B, ADRA2A, ADTRP, AEBP1, AFG2B, AGA, AGL, AGMAT, AGO2, AGPAT5, AGR2, AGR3, AGT, AHCY, AHCYL2, AHNAK2, AIF1L, AIFM1, AIMP1, AK2, AKAP11, AKAP12, AKIRIN1, AKR1C1, AKR1C2, ALAS1, ALCAM, ALDH1A3, ALDH3A2, ALDH4A1, ALKBH5, ALOX5, ALOX5AP, AMD1, AMIGO2, AMMECR1, AMOTL1, ANAPC7, ANG, ANGEL2, ANGPTL2, ANK2, ANKH, ANKLE2, ANKRD17, ANKRD22, ANKRD37, ANLN, ANO1, ANO9, ANP32E, ANTXR1, ANXA1, ANXA13, ANXA4, ANXA6, AOAH, AOC3, AP1AR, AP1S2, APBB2, APCDD1, API5, APOBEC3B, APOD, APOL1, APOL2, APOL3, APOL6, APOLD1, APPL1, AQP9, ARAP2, ARAP3, ARF4, ARF6, ARFGEF2, ARFGEF3, ARHGAP1, ARHGAP18, ARHGAP26, ARHGAP32, ARHGAP5, ARHGAP6, ARHGEF10, ARHGEF28, ARHGEF7, ARID1A, ARID3A, ARL1, ARL4C, ARLN, ARMCX5, ARPP19, ASCL2, ASNS, ASPH, ASPHD2, ASPM, ASPN, ASRGL1, ASS1, ASXL1, ATAD2, ATF1, ATL3, ATP11A, ATP13A3, ATP1A1, ATP1B1, ATP2B1, ATP2B4, ATP2C1, ATP5F1C, ATP6V1A, ATP8B1, ATP8B2, ATP9A, ATR, AURKA, AUTS2, AXIN2, AZIN1, B3GNT5, B3GNT7, BACE2, BAIAP2L1, BAMBI, BARD1, BASP1, BAZ1A, BBX, BCL11A, BCL11B, BCL2, BCL2A1, BCL2L11, BCL2L15, BCL6, BCLAF1, BDH1, BDH2, BEX2, BEX3, BEX4, BHLHE40, BHLHE41, BICD1, BID, BIK, BIRC3, BLNK, BMP2, BMPR2, BNC2, BNIP3L, BOC, BORA, BPNT1, BRCC3, BRD2, BTBD3, BTG3, BTN3A2, BTN3A3, BTNL3, BUB1, BUB1B, C12orf57, C15orf40, C1GALT1, C1R, C1S, C1orf116, C1orf162, C1orf21, C1orf56, C2orf72, C3, C3orf70, C6orf62, C7, C9orf152, C9orf72, CA12, CA13, CA9, CAB39, CAB39L, CACHD1, CACYBP, CADM1, CALD1, CALHM6, CALM1, CALML4, CALU, CAMK1D, CAMK2D, CAP2, CAPN15, CAPN5, CAPRIN1, CARD16, CARNMT1, CASK, CASP4, CASQ2, CASZ1, CAV1, CAVIN3, CBLC, CBR3, CBX2, CBX3, CBX5, CBX6, CCDC186, CCDC3, CCDC47, CCDC6, CCDC69, CCDC80, CCDC85B, CCDC88A, CCDC92, CCL11, CCL18, CCL19, CCL2, CCL20, CCL28, CCL8, CCN1, CCN2, CCNA2, CCNB1, CCNB1IP1, CCNB2, CCND1, CCNE2, CCNG2, CCNJ, CCNO, CCPG1, CCR1, CCT2, CD200, CD248, CD27, CD44, CD47, CD53, CD55, CD58, CD9, CD93, CDA, CDC25A, CDC25B, CDC42, CDC42BPA, CDC42EP3, CDC42EP5, CDC50A, CDC50B, CDC5L, CDC6, CDCA5, CDCA7, CDCA7L, CDH1, CDH11, CDH3, CDHR1, CDK12, CDK6, CDK7, CDKN1A, CDKN1C, CDKN2AIP, CDKN2B, CDKN3, CDS1, CDT1, CDV3, CDX2, CEACAM1, CEBPG, CEL, CELF2, CEMIP, CEMIP2, CENPA, CENPE, CENPH, CENPK, CENPN, CENPU, CENPV, CENPW, CEP15, CEP152, CEP192, CEP20, CEP41, CEP43, CEP55, CEP57, CEP68, CEP78, CERS6, CES3, CFAP68, CFD, CFI, CFL2, CFTR, CGNL1, CH25H, CHCHD7, CHD7, CHDH, CHFR, CHI3L1, CHKA, CHMP4B, CHMP4C, CHN2, CHORDC1, CHP2, CHPT1, CHRDL1, CHRM3, CHST15, CHSY1, CIBAR1, CILP, CIRBP, CKAP2, CKAP4, CKAP5, CKB, CKS2, CLCC1, CLCN2, CLCN3, CLDN11, CLDN2, CLIC2, CLIC4, CLIC5, CLMN, CLU, CLYBL, CMAS, CMBL, CMC1, CMPK2, CMTM3, CMTM4, CMTM7, CMTR2, CNN1, CNN3, CNOT1, CNOT8, CNRIP1, COA1, COBL, COBLL1, COL10A1, COL12A1, COL14A1, COL15A1, COL1A1, COL1A2, COL27A1, COL3A1, COL4A1, COL4A2, COL5A1, COL5A2, COL6A2, COL6A3, COL8A1, COL8A2, COL9A3, COLEC12, COMMD10, COQ2, COTL1, COXFA4L3, CPD, CPE, CPNE3, CPNE8, CPSF6, CPXM2, CREB3L1, CREBRF, CRIP1, CRLS1, CRTAP, CRYAB, CSE1L, CSGALNACT1, CSGALNACT2, CSPP1, CSRP1, CST1, CST3, CSTF1, CSTF3, CTBP1, CTHRC1, CTSB, CTSC, CTSD, CTSE, CTSK, CTSO, CTSS, CTTNBP2, CXADR, CXCL1, CXCL10, CXCL11, CXCL12, CXCL14, CXCL3, CXCL5, CXCL8, CXCL9, CXCR4, CXXC5, CYBRD1, CYC1, CYP1B1, CYP2B6, CYP39A1, CYP3A5, CYP4F2, CYP4F3, CYP4X1, CYSTM1, CYTH2, CYTIP, DAB2, DACH1, DAPP1, DARS1, DAZAP2, DBN1, DCAF13, DCAF17, DCAF8, DCHS1, DCN, DCPH1, DCTD, DCUN1D1, DDA1, DDIT4, DDR2, DDX17, DDX21, DDX28, DDX3Y, DENND1A, DEPDC1, DEPDC1B, DEPP1, DES, DGAT1, DGKQ, DHCR24, DHCR7, DHFR, DHRS9, DHX30, DIAPH3, DIDO1, DIMT1, DIP2B, DIP2C, DIPK1A, DIS3, DKC1, DKK3, DLAT, DLC1, DLG3, DMAC1, DMBT1, DMD, DMXL2, DNAAF2, DNAAF9, DNAJA2, DNAJB1, DNAJB6, DNAJB9, DNAJC9, DOCK11, DPEP1, DPH3, DPM1, DPP4, DPT, DPY19L1, DPYSL3, DQX1, DR1, DSC2, DSCC1, DSE, DSG2, DSP, DST, DTL, DUOX2, DUS4L, DUSP1, DUSP10, DUSP4, DUSP5, DUSP6, DVL3, DYRK2, E2F5, EAF1, EBAG9, EBP, EBPL, ECI2, ECM2, ECT2, EDEM3, EDIL3, EDN1, EDNRA, EDNRB, EEA1, EEF1A1, EEF1AKMT2, EEF1E1, EFEMP1, EFEMP2, EFHD2, EFNA1, EGLN3, EGR1, EGR2, EHF, EIF1AX, EIF2S2, EIF3A, EIF3J, EIF4E, EIF4E2, EIF5, EIF5A, ELAPOR1, ELAVL1, ELK3, ELMOD2, ELN, ELOVL5, ELOVL6, ELOVL7, EML4, EMP1, ENAH, ENC1, ENDOD1, ENGASE, ENO1, ENO2, ENOSF1, ENPP3, ENTPD1, EPAS1, EPB41L1, EPB41L3, EPB41L5, EPDR1, EPHB2, EPHB3, EPHX1, EPM2AIP1, EPRS1, EPSTI1, ERAP2, ERBB3, EREG, ERG28, ERI2, ERMP1, ERO1A, ERP27, ERRFI1, ESPN, ESRP1, ETFA, ETFDH, ETHE1, ETNK1, ETV4, EVPL, EXOC6, EXOSC3, EXPH5, EZH2, EZR, F2RL1, F2RL2, FA2H, FAABTP, FABP4, FAM107A, FAM110C, FAM117B, FAM169A, FAM199X, FAM221A, FAM3B, FANCA, FANCD2, FANCF, FANCI, FAP, FAR1, FAR2, FARP1, FASN, FBLN1, FBLN5, FBN1, FBXL16, FBXO32, FBXO45, FBXO6, FCER1G, FCGR2A, FCGRT, FDFT1, FDPS, FDXR, FEN1, FERMT1, FERMT2, FGF18, FGFBP1, FGFR1OP2, FGFRL1, FGGY, FGL2, FHDC1, FHL1, FIBIN, FIGNL1, FILIP1L, FKBP10, FKBP11, FKBP1A, FLNA, FLNB, FLNC, FMOD, FN1, FNBP1, FNDC1, FNIP2, FOCAD, FOSB, FOXA1, FOXA2, FOXF1, FOXF2, FOXM1, FOXN3, FOXO1, FRAS1, FREM1, FRMD4A, FRY, FRYL, FRZB, FSCN1, FSTL1, FUBP1, FUCA1, FUOM, FUT4, FUT8, FXYD3, FXYD6, FZD1, FZD6, FZD7, G2E3, G3BP1, G3BP2, GAB1, GABRE, GADD45A, GADD45B, GAL, GALE, GALNT1, GALNT3, GALNT5, GALNT6, GALNT7, GART, GAS1, GAS7, GASK1B, GBP1, GBP2, GBP3, GCNT1, GCNT3, GDA, GEM, GEMIN4, GFM2, GFPT1, GFPT2, GGCX, GGT7, GHITM, GINS1, GIPC2, GJA1, GJB2, GK, GLB1L2, GLI3, GLOD4, GLRX, GLT8D2, GMCL1, GMDS, GMFB, GMNN, GNAQ, GNAS, GNB5, GNE, GNG11, GNG4, GOLGA8B, GOLM1, GOLT1A, GORAB, GPA33, GPALPP1, GPATCH4, GPD2, GPHN, GPI, GPM6B, GPNMB, GPR15LG, GPR39, GPRASP2, GPRC5A, GPSM2, GPT2, GPX7, GPX8, GREM1, GRIN2D, GRM8, GRP, GRSF1, GRTP1, GSAP, GSDMB, GSDME, GSE1, GSKIP, GSN, GSR, GSTO2, GSTP1, GTF2E2, GUCY1A1, GUCY2C, GXYLT2, GYG2, H1-0, H2AJ, H2AX, HACD2, HACD3, HADH, HAS2, HBB, HBS1L, HDGFL3, HEATR5A, HELLS, HES6, HEXIM1, HEYL, HGD, HIC2, HIF1A, HIGD1A, HINT3, HJURP, HK2, HLA-DPA1, HLA-DRA, HLA-F, HMGB1, HMGB3, HMGCR, HMGCS1, HMGCS2, HNF4G, HNMT, HNRNPD, HNRNPDL, HNRNPH2, HOMER1, HOOK1, HOOK3, HOPX, HOXA13, HOXA9, HOXB3, HOXB6, HOXB8, HOXC6, HOXD10, HPGD, HPRT1, HS6ST2, HSD17B11, HSD17B6, HSP90AA1, HSP90B1, HSPA13, HSPA1A, HSPA2, HSPA6, HSPA9, HSPB6, HSPD1, HSPE1, HTRA1, HYCC2, HYOU1, ICAM1, ICE2, ID3, ID4, IDH2, IDI1, IDO1, IDS, IER5, IFI16, IFI27, IFI30, IFI44, IFI6, IFIH1, IFIT2, IFIT3, IFIT5, IFITM1, IFRD1, IGF1, IGF1R, IGF2BP2, IGF2BP3, IGFBP3, IGFBP4, IGFBP5, IGFBP7, IGSF6, IHH, IKBIP, IKZF1, IL10RA, IL17RB, IL17RD, IL1B, IL1R1, IL1R2, IL6R, IL6ST, IL7, ILF3, IMPA1, IMPA2, INHBA, INO80D, INPP5F, INSIG1, INTS6, IP6K2, IPO11, IPO4, IPO5, IPO7, IQGAP1, IQGAP2, IQGAP3, IRAG1, IRAK2, IRF1, IRF6, IRF7, IRF9, ISG15, ISLR, ISM1, ISX, ITCH, ITGA2, ITGA6, ITGA7, ITGAV, ITGB1, ITGB5, ITGB6, ITGBL1, ITIH5, ITPKA, ITPR2, ITPR3, ITPRID2, ITPRIP, ITSN1, IVNS1ABP, IYD, JAM2, JAM3, JAZF1, JMJD1C, JPH1, JUN, KALRN, KANK1, KANK2, KANSL1L, KATNAL1, KCNH2, KCNJ2, KCNK1, KCNMA1, KCNMB1, KCNQ1, KCTD12, KCTD14, KCTD15, KCTD3, KCTD6, KDELR3, KDM1B, KDM3B, KDM5D, KDM7A, KIAA1217, KIF11, KIF13A, KIF16B, KIF21A, KIF23, KIF2A, KIF4A, KIF5B, KIF9, KIN, KIRREL1, KIT, KLF10, KLF3, KLF5, KLF7, KLHL23, KLHL24, KLHL3, KLHL5, KLK1, KLK10, KNTC1, KPNA1, KPNA2, KPNA4, KRT20, KRT23, KRT8, L3MBTL1, LACTB, LACTB2, LAD1, LAMA3, LAMA4, LAMB1, LAMB3, LAMC2, LAMP2, LARP1, LARP1B, LARP4, LARP6, LARS2, LATS2, LBH, LBR, LCN2, LCP2, LDB2, LDHB, LDLRAD3, LEF1, LEFTY1, LENG8, LGALS1, LGALS3, LGALS4, LGALS8, LGMN, LGR4, LIMA1, LIMCH1, LIMK2, LIN7C, LIPA, LIPH, LLPH, LMAN1, LMBR1, LMCD1, LMNB1, LMNB2, LMO4, LMO7, LMOD1, LNX1, LOXL1, LPAR1, LPAR5, LPAR6, LPCAT1, LPGAT1, LPIN1, LPL, LPP, LRATD2, LRIG1, LRP8, LRRC15, LRRC19, LRRC75A, LRRFIP1, LSM5, LSR, LTBP1, LTBP2, LTBP3, LUM, LY6E, LYAR, LYPLA1, LYZ, MAB21L2, MACC1, MACF1, MAD2L1, MAF, MAFB, MAGEH1, MALL, MALT1, MAN1C1, MAN2A1, MAP1B, MAP2K6, MAP3K20, MAP3K5, MAP4K3, MAP4K4, MAP7, MAP7D2, MAP9, MAPK13, MAPKAPK2, MARCKSL1, MARVELD3, MASTL, MATR3, MAVS, MAX, MBOAT2, MCAM, MCCC2, MCF2L, MCFD2, MCM2, MCM3, MCM4, MCM6, MCM8, MCMBP, MCTP2, MCUB, MCUR1, MDFIC, MDM2, ME1, ME2, MECOM, MED1, MED14, MEDAG, MEF2C, MEIS1, MEIS2, MELK, MEP1A, MET, MEX3D, MFAP4, MFAP5, MFSD2A, MFSD6, MGLL, MGP, MGST1, MIB1, MICAL2, MICB, MICU2, MIER3, MIMS1, MIMS2, MINK1, MIS18A, MIS18BP1, MITF, MKKS, MKNK2, MLEC, MLPH, MMP1, MMP11, MMP12, MMP14, MMP2, MMP28, MMP3, MN1, MOB3B, MOGAT3, MORC4, MOXD1, MPC2, MPEG1, MPZL2, MRE11, MROH1, MRPL13, MRPL23, MRPS23, MRPS25, MRPS26, MRPS28, MRPS30, MRPS9, MRS2, MSI2, MSN, MSR1, MSRB3, MT1E, MT1F, MT1G, MT1M, MT1X, MTDH, MTF2, MTFR1, MTHFD2L, MTMR2, MTR, MTURN, MTUS1, MUC1, MUC12, MUC13, MUC17, MUC2, MUC20, MUC4, MUC5B, MX1, MXD1, MXRA5, MYADM, MYB, MYC, MYEF2, MYEOV, MYH10, MYH11, MYL6B, MYL9, MYLK, MYO5A, MYO5B, MYO5C, MYO6, MYOCD, MYOF, MYRF, MYRIP, MZT1, N4BP2L2, NAA15, NAA25, NAA50, NAB1, NAMPT, NANS, NAP1L1, NBEAL2, NBN, NCAPD2, NCAPD3, NCAPG, NCAPG2, NCBP1, NCBP2, NCF2, NCK1, NCKAP1L, NCOA5, NCOA7, NCOR1, NDC1, NDE1, NDFIP2, NDN, NDRG2, NDUFAF4, NDUFS1, NEBL, NECTIN3, NEK2, NEK3, NEK4, NETO2, NEURL1B, NEXN, NFAT5, NFE2L3, NFIB, NFIC, NFKBIZ, NHLRC3, NHSL1, NIBAN1, NID1, NID2, NIFK, NINL, NIP7, NKAP, NKD2, NKX2-3, NLN, NLRC5, NOL4L, NOLC1, NONO, NOS2, NOSTRIN, NPC1, NPM3, NPNT, NPR3, NPTX2, NQO1, NR1D2, NR1I2, NR2F2, NR3C1, NR3C2, NR4A1, NRARP, NRAS, NRBP2, NREP, NRP1, NRP2, NSD2, NSMCE4A, NT5DC1, NT5E, NTAQ1, NTM, NTRK2, NUAK1, NUCB2, NUDT15, NUDT21, NUDT3, NUDT4, NUP160, NUP210, NUP62, NUP62CL, NUP88, NUP98, NUPR1, NUSAP1, NXN, NXPE4, NXT1, OAS1, OAS2, OAS3, OGFOD3, OPA1, OSER1, OSMR, OSTM1, OTUD6B, OTULINL, OVOL2, P4HA1, P4HB, PA2G4, PADI2, PAICS, PAIP1, PAK1, PAK2, PALD1, PALLD, PAN3, PAPSS2, PARD6B, PARP14, PARP9, PARPBP, PARVA, PARVB, PATJ, PATL1, PAWR, PAXIP1, PBX1, PCBD1, PCDH18, PCK1, PCLO, PCMTD2, PCNA, PCNX4, PCP4, PCSK9, PDCD2, PDCD4, PDCD6, PDE7A, PDGFA, PDGFC, PDGFRA, PDGFRB, PDK1, PDK3, PDK4, PDLIM2, PDLIM3, PDLIM4, PDPN, PDS5B, PDSS1, PDZD8, PDZRN3, PELI1, PELI2, PER1, PERP, PEX1, PEX3, PF4, PFKFB2, PFKFB3, PFN2, PGAP1, PGAP4, PGK1, PGM2, PGRMC1, PHACTR4, PHB1, PHF20, PHF20L1, PHGDH, PHKB, PHLDA1, PHLDB2, PHLPP1, PHYH, PI3, PIGK, PIGR, PIGW, PIGZ, PIK3AP1, PIK3CA, PILRB, PIP5K1B, PITPNC1, PITX2, PKIA, PKIB, PKP2, PLA1A, PLA2G2A, PLAAT4, PLAC8, PLAGL1, PLAGL2, PLAT, PLAUR, PLCB1, PLCB4, PLCG2, PLEK2, PLEKHB2, PLEKHF2, PLEKHH1, PLEKHO1, PLEKHS1, PLGRKT, PLK1, PLK2, PLK4, PLLP, PLN, PLOD2, PLPP1, PLPP5, PLPP6, PLRG1, PLS1, PLS3, PLSCR1, PLTP, PLXNB1, PM20D2, PMEPA1, PMP22, PNMA2, PNPLA4, POC1B, POF1B, POFUT1, POLE2, POLQ, POLR1D, POLR1F, POMP, PON2, POSTN, PPA2, PPARA, PPAT, PPIA, PPID, PPIF, PPIL1, PPM1H, PPP1R11, PPP1R14C, PPP1R14D, PPP1R16A, PPP1R18, PPP1R3D, PPP1R9A, PRAG1, PRAP1, PRC1, PRDM1, PRELID3B, PRELP, PREPL, PRICKLE1, PRKACB, PRKD3, PRKX, PRMT3, PRMT5, PRMT6, PROCR, PROM1, PROM2, PROS1, PROSER1, PROX1, PRP4K, PRPF38B, PRPF39, PRPF4, PRPS2, PRRG1, PRRX1, PRSS23, PRSS3, PRUNE2, PSAP, PSAT1, PSEN1, PSIP1, PSMD12, PSME3, PSMF1, PSMG1, PTBP3, PTGER4, PTGR3, PTGS2, PTMS, PTN, PTP4A1, PTP4A3, PTPN11, PTPRB, PTPRD, PTPRE, PTPRF, PTPRO, PTPRR, PTTG1, PUDP, PUS1, PUS7, PWWP2B, PXYLP1, PYGL, QKI, QPCT, QPRT, RAB11A, RAB11FIP1, RAB11FIP3, RAB11FIP4, RAB22A, RAB23, RAB25, RAB27B, RAB31, RAB3IP, RAB40B, RAB5IF, RABGAP1L, RAC2, RACGAP1, RAD18, RAD21, RAI14, RAI2, RALA, RALGAPB, RAN, RANBP2, RAP1GAP, RAP2C, RAPH1, RARRES1, RASEF, RASSF4, RASSF6, RASSF8, RAVER2, RB1, RBBP4, RBCK1, RBM15, RBM22, RBM25, RBM41, RBM47, RBMS1, RBMS3, RBMX, RBP1, RBPJ, RBPMS, RCAN1, RCAN2, RCN3, RCOR1, RDH10, RDH11, RDX, RECQL, REG1A, REG1B, REG4, REPIN1, RERE, RFC4, RFLNB, RFX7, RGCC, RGMA, RGS5, RHBDL2, RHEB, RHOA, RHOB, RHOF, RHOJ, RHOQ, RHOU, RHPN2, RIDA, RIGI, RILPL2, RIMOC1, RIOK3, RIT1, RNASE1, RNASE4, RNF128, RNF145, RNF19B, RNF43, RNLS, ROBO1, RPA1, RPA3, RPAP3, RPE, RPL13, RPL22L1, RPL37, RPRD1A, RPS11, RPS24, RPS27L, RPS4Y1, RPS6KA2, RPS6KA3, RRAGD, RRAS2, RRM1, RRM2, RRM2B, RSL1D1, RTL8A, RTN1, RUBCNL, RUNX1, RUNX3, RUVBL2, S100A11, S100A6, S100P, SACK1H, SAMD5, SAMD9, SAMD9L, SAP18, SAP30, SAPCD2, SAR1A, SATB1, SBSPON, SCARB1, SCD, SCIN, SCML1, SCNN1A, SCNN1B, SCPEP1, SCRN1, SCRN3, SDC1, SDC2, SDCBP2, SDR16C5, SEC23B, SEC62, SECTM1, SEH1L, SELENBP1, SEMA3A, SEMA3C, SEMA5A, SEMA6A, SEMA6D, SERBP1, SERINC1, SERINC2, SERINC3, SERP2, SERPINB1, SERPINB5, SERPINB9, SERPINE1, SERPINE2, SERPINF1, SERPING1, SESN1, SETBP1, SETD6, SFN, SFPQ, SFR1, SFRP1, SFRP2, SFRP4, SFXN4, SGMS1, SGO2, SGPP1, SGPP2, SH2B3, SH3BGRL, SH3BGRL2, SH3BGRL3, SH3BP5, SH3KBP1, SH3RF1, SIAE, SIGLEC1, SIGMAR1, SIK3, SIM2, SINHCAF, SIRAL1, SKA2, SKA3, SLAMF7, SLAMF8, SLBP, SLC11A2, SLC12A2, SLC16A1, SLC1A4, SLC22A3, SLC22A5, SLC25A37, SLC25A46, SLC26A2, SLC26A3, SLC2A1, SLC30A1, SLC30A5, SLC35A3, SLC35D3, SLC39A6, SLC39A8, SLC46A3, SLC4A11, SLC5A1, SLC5A3, SLC6A14, SLC6A6, SLC6A8, SLC7A1, SLC7A11, SLC7A8, SLC9D1, SLCO1B3, SLCO3A1, SLCO4A1, SLF1, SLFN11, SLIRP, SLIT2, SLIT3, SLPI, SMAD1, SMAD4, SMAD6, SMAD7, SMAGP, SMARCA1, SMC1A, SMC2, SMC3, SMC4, SMCHD1, SMCO4, SMOC2, SMYD2, SMYD3, SNAI2, SNAP23, SNRPA1, SNRPB, SNRPF, SNX10, SNX5, SOCS5, SOD2, SORBS1, SORBS2, SOX4, SOX9, SP1, SP100, SP140L, SPAG1, SPAG16, SPAG5, SPARC, SPATA20, SPIN4, SPINK4, SPINT1, SPOCK1, SPON1, SPRED2, SPSB1, SPTBN1, SPTLC1, SPTLC2, SPTSSA, SQLE, SQOR, SRD5A1, SRD5A3, SRGN, SRPK1, SRPX, SRPX2, SRRM2, SRSF1, SRSF6, SSBP2, SSPN, SSR1, SSR3, SSX2IP, ST6GAL1, ST6GALNAC1, ST7, STAMBPL1, STAT1, STC1, STC2, STEAP1, STEAP3, STIL, STING1, STK17A, STK24, STK35, STK38L, STK39, STK4, STMN3, STRBP, STRN3, STS, STT3A, STX16, STX3, STYK1, SUB1, SUCLA2, SUDS3, SULF1, SULF2, SULT1C2, SUPT16H, SUPT20H, SVIL, SYBU, SYNCRIP, SYNE2, SYNM, SYNPO2, SYT13, SYTL4, TACC1, TAF1D, TAFA5, TAGLN, TAGLN2, TANK, TAP1, TAP2, TAPBP, TASOR, TBC1D8B, TBC1D9, TBL1X, TBX3, TC2N, TCEA3, TCEAL4, TCEAL9, TCERG1, TCF4, TCF7L2, TCFL5, TCP1, TDP2, TEAD2, TENT5C, TESC, TFAM, TFAP2A, TFB2M, TFCP2L1, TFDP1, TFRC, TGFB3, TGFBI, TGFBR1, TGFBR2, TGFBR3, TGOLN2, TGS1, THBD, THBS1, THBS2, THBS4, THEM6, THNSL2, TIMP1, TIMP2, TIMP3, TIPE1, TJP3, TK1, TLCD3A, TLN1, TM4SF1, TM6SF1, TM7SF3, TM9SF3, TMC4, TMC5, TMCC1, TMED2, TMED5, TMEM106B, TMEM106C, TMEM119, TMEM123, TMEM135, TMEM144, TMEM14B, TMEM168, TMEM176A, TMEM176B, TMEM267, TMEM33, TMEM37, TMEM41B, TMEM45B, TMEM47, TMEM54, TMEM64, TMEM68, TMEM69, TMEM97, TMF1, TMOD3, TMPO, TMPRSS2, TMPRSS3, TMPRSS4, TMT1A, TMTC1, TMX4, TNC, TNFAIP8, TNFRSF10B, TNFRSF11A, TNFSF10, TNIK, TNNC2, TNS1, TNS4, TOB1, TOGARAM1, TOM1L1, TOMM70, TOP1, TOP2A, TOX3, TP53, TP53INP2, TP53RK, TPD52, TPD52L1, TPM1, TPM4, TPSAB1, TPX2, TRA2A, TRAF5, TRAK1, TRAK2, TRAM1, TRAPPC11, TRIB1, TRIB2, TRIB3, TRIM2, TRIM24, TRIM29, TRIM33, TRIM36, TRIP13, TRIQK, TRMT6, TRNT1, TRPM6, TSC22D3, TSHZ1, TSHZ2, TSHZ3, TSLIG3B, TSN, TSPAN1, TSPAN12, TSPAN13, TSPAN2, TSPAN5, TSPAN6, TSPAN8, TSPYL4, TTC14, TTF2, TUBB2A, TUBB6, TUBG1, TWF1, TWIST1, TXLNG, TXN, TXNDC16, TXNIP, TYMS, UBA6, UBE2C, UBE2E2, UBE2G1, UBE2H, UBE2Z, UBE3A, UBXN4, UCHL3, UCHL5, UEVLD, UGGT2, UHMK1, UHRF1, UNC13B, UNC5CL, UNK, UPF3A, UPF3B, UPP1, URI1, USP1, USP34, USP38, USP6NL, UTP25, UTP4, VAMP3, VANGL1, VANGL2, VAV3, VCAM1, VCAN, VDR, VEZT, VILL, VIM, VIP, VIPR1, VPS37A, VSNL1, WARS2, WDR19, WDR36, WDR4, WDR43, WDR72, WDR77, WDR90, WEE1, WFDC1, WFS1, WIPF1, WNK2, WNK4, WSB1, WT1, WWC3, WWTR1, XAF1, XK, XPNPEP2, YBX1, YKT6, YME1L1, YTHDC2, YWHAE, YWHAZ, ZBED4, ZBTB10, ZBTB20, ZBTB4, ZC3H12A, ZC3H12C, ZC3HAV1L, ZCCHC10, ZCCHC24, ZCCHC7, ZDHHC11, ZDHHC23, ZDHHC3, ZEB1, ZEB2, ZFAND1, ZFAND2A, ZFP36, ZFP36L1, ZFPM2, ZG16B, ZHX1, ZIC2, ZKSCAN1, ZMAT1, ZMAT3, ZMYM2, ZMYM6, ZMYND8, ZNF117, ZNF195, ZNF207, ZNF232, ZNF239, ZNF267, ZNF275, ZNF318, ZNF395, ZNF423, ZNF493, ZNF503, ZNF518A, ZNF518B, ZNF521, ZNF532, ZNF559, ZNF618, ZNF639, ZNF655, ZNF703, ZNF75A, ZNF814, ZNF823, ZNF827, ZNF83, ZNF862, ZSCAN18, ZWINT, ZZEF1
